Gene lists read by software from the paper's tables and supplementary files (Rummagene). Names were converted to human gene symbols, whatever the organism studied; row order is not kept.

Genes (18): MET MYC BIRC2 ERBB2 PAX5 ETV6 ATM CDK4 JUN MDM2 CRKL TP53 PRKCI MDM4 FGFR1 NF1 APC CDK6
Column: v1.xml-Table_2-Gene

Paper: PMC3923360
